Paper: PMC10280311
Source: Rummagene, which extracts columns of genes from supplementary tables. Genes are given as human symbols even where the study used another organism, and not in the table's order.

Column: NIHMS1905399-supplement-1.pdf-22-Gene
Caption: model system of hTERT-immortalized skin fibroblasts expressing doxycycline-inducible GFP-progerin30 and in HGPS patient cells (**Figure S1A**)
Genes (11): EIF2AK3, HSPA5, ATF6, DDIT3, GAPDH, CALR, DNAJC3, ERO1A, PPP1R15A, HSP90B1, ATF4
